Paper: PMC9092402 (part 4 of 6)
Source: Rummagene, which extracts columns of genes from supplementary tables. Genes are given as human symbols even where the study used another organism, and not in the table's order.

Column: advancesADV2021006410-suppl2.xlsx-Table_S9-Unnamed_47
Caption: Click here for additional data file
Genes (136): ACAP2, AMZ2, ARHGAP15, ARID1A, ARL4C, B3GALT2, BZW2, CABP1, CAMKK2, CCL24, CCL7, CD160, CD93, CEPT1, CFP, CHMP2A, CIAPIN1, CIRSR, CLEC5A, CYP20A1, CYP2C8, CYP3A4, DAO, DEFB1, DIO1, DNAJB14, DPY19L4, DPYS, DYNLRB1, EFR3A, ELOC, FBXL8, FOXP3, FXYD7, GINS1, GRIA3, GRM7, GTPBP4, GUF1, HLA-DPB1, HOXB6, HPS5, HS3ST2, HSPB7, HSPH1, HTR1D, IGFBP5, IRF7, ITIH3, KCMF1, KIF2A, KLK8, KRT19, KRT6C, LAIR2, LILRB4, LILRB5, LSM6, MAGOH, MAP3K10, MED16, MITF, MKI67, MLC1, MLLT1, MNDA, MRPL17, MRPL3, MSL3, MX1, MXD3, MYL7, MYLK, MYOD1, NFATC4, NFE2L2, NTRK1, OMG, PABPC3, PCDH12, PHKB, PKIA, PMPCA, POLG, PPP1R13L, PRSS8, PSMB4, PSRC1, PSTPIP1, RAB11FIP2, RAD23A, RALA, RASA2, RELA, RNF41, RPA1, RPL5, RPN2, RPS3, RPS6KA4, RRH, RRM1, S100A14, SCAMP2, SFRP4, SGCD, SIRPG, SIT1, SLC18A2, SLC2A4, SLC6A12, SMC6, SSR1, STAP1, TAF12, TBC1D5, TBX1, TCF20, TEC, TIE1, TNNI1, TPM3, TRAT1, TRIM48, TSLIG2, TSLIG3A, TSPAN32, TXN, TYROBP, UBASH3A, VPREB3, XPO1, ZBTB16, ZNF134, ZNF629, ZNF780B

Column: advancesADV2021006410-suppl2.xlsx-Table_S9-Unnamed_48
Caption: Click here for additional data file
Genes (134): ADAMDEC1, BAG3, BCKDK, BCL2L11, BSN, CABIN1, CARS2, CBLC, CCL18, CCL25, CD163, CD164, CD244, CD300A, CDK2AP1, CERT1, CLDN5, CLIP1, COQ2, CTDSP2, CYP2C9, CYP3A5, DDC, DEK, DIDO1, DIO1, DIPK2B, DLK2, DPEP3, DPYS, DYNLT1, EHHADH, EMCN, EMILIN1, EPN1, FKBP15, FXYD7, GDAP2, GIMAP6, GINS4, GRID2, HNRNPUL1, HOXB8, HSD3B2, HSPB7, HTR1E, ID2, IFT27, IGFBP6, IKZF1, ISG20, ITIH4, KHDRBS2, KIF22, LCP2, LILRB1, LLGL1, LRRC15, MAPK12, MAPK8, MLX, MMP7, MNT, MSH3, MX2, NAP1L3, NDUFA10, NFATC4, NFKB1, NKG7, NUCLEOLIN, NXPH3, OCRL, OLFML2A, OSBPL7, P2RY4, PACS1, PADI4, PARK7, PCDH9, PCDHGA11, PCNT, PDLIM1, PITX3, PKP3, PLP2, PLXDC1, PNMA3, POLR1G, PPP2R5C, PROCR, PSMB5, PTHLH, RANGAP1, RAPSN, RNF4, RPL15, RPS6, RRM2, RSL24D1, SCAMP2, SDS, SELP, SGCG, SLC11A1, SLC14A1, SLC6A12, SLN, SNRNP70, SP140, STARD7, TEK, TESK1, TFRC, TJP1, TNNT3, TNPO3, TPSAB1, TRA2A, TRIM32, TROAP, TTF2, TTLL4, TTLL5, UBASH3A, UFD1, UFSP2, UQCRC2, USP36, VPREB3, WBP11, ZBTB17, ZC3HAV1, ZNF593

Column: advancesADV2021006410-suppl2.xlsx-Table_S9-Unnamed_49
Caption: Click here for additional data file
Genes (131): ADAMDEC1, AGPS, AMZ2, ARFRP1, ARHGEF11, ARL6IP4, ARPC4, ATP6V1H, ATXN2L, C1orf116, C5orf15, CBX3, CCDC87, CD101, CD300C, CDK5RAP1, CELSR1, CLDN11, CLDN5, CLEC4E, CYP2E1, CYP7A1, DIO1, DPPA4, DPYS, EHHADH, EIF3A, ELF3, ELL, FBXL8, FN3KRP, FXYD7, GALR2, GDF5, GGNBP2, GPR137, GPR171, GRIK1, HAP1, HAUS3, HOXB9, HSPH1, HTN3, HTR6, IKZF3, ITGA7, ITGB8, ITPR1, ITSN2, KCNJ10, KLF1, KLHL9, KLK8, LAG3, LILRB4, LIM2, LRRTM4, LTC4S, MKRN2, MMRN2, MORC2, MYLK, MYO1F, MYO5A, MYOF, N4BP3, NCAPH, NCOA4, NDUFS5, NEK2, NFKBIB, NFKBIL1, OGN, PCP4, PDCD1, PDE6A, PHKG2, PLXDC1, PNPLA6, PPM1A, PPP1CB, PRF1, PSMC5, PSRC1, PTPRZ1, RARS1, RNF103, RNH1, RPL3L, RPS19, RYR3, S100A10, S100A2, SAC3D1, SDHB, SELE, SHMT2, SIGLEC1, SKIC3, SLC4A5, SLC5A2, SLC6A4, SOS2, SOX18, SP140, SPARC, SPR, SPTB, STAG3, STIL, TAB1, TDRD7, TIE1, TNXB, TRAF1, TRAF3, TRIM10, TRIM29, TSLIG2, TSTD2, TTN, UBQLN2, UFD1, USP47, VAMP8, VSIG4, VWF, WDR6, WNT16, ZKSCAN5, ZNF639

Column: advancesADV2021006410-suppl2.xlsx-Table_S9-Unnamed_50
Caption: Click here for additional data file
Genes (127): AFF3, ARHGAP15, ATP6AP2, BCAP31, CA5B, CASS4, CBLC, CBX2, CCDC47, CD300A, CDC123, CILP, CLDN5, CLIP1, CNOT1, CUL1, CWF19L1, CYP3A4, CYTH2, DIO1, DIPK2B, DNAI2, DNAJC7, DPYS, EFR3A, EHHADH, ENPEP, EPHX1, FGFBP1, FGL2, FIP1L1, FRS2, GGA2, GRM1, HDAC3, HDHD5, HIPK1, HOXC10, HSP90B1, IBSP, INHBC, ITPKB, KBTBD4, KCNC1, KCNN1, KLK5, LAIR2, LAPTM4A, LMOD1, LTA, LY86, MAG, MARCO, MMP28, MRTO4, MYCT1, NAA16, NEK4, NKG7, NONO, NRAS, NUBP1, OCRL, OGFOD2, OS9, OXTR, PCDHGC3, PDGFB, PFN1, PLCG1, PNOC, PPP2R5C, PPY, PRKACA, PRKG2, PSMD10, PTX3, QRSL1, RBPMS, RCL1, RCN2, RNF41, RNPEPL1, ROBO4, ROM1, S100A12, S100A8, SEC22A, SELP, SERPINI1, SETD4, SH3GL1, SIM1, SLAMF1, SLC2A4, SLC66A1, SLCO1C1, SMC5, SNTG2, SRC, SRP54, STAB1, STAM, SYPL1, TAB2, TAGLN, TBX21, TEX10, THAP1, THAP10, TIMM44, TMED9, TMEM131, TNNC2, TRAT1, TTF2, TUFM, U2AF2, UBN1, UCP3, UQCRC2, VSIG4, VWF, WDR82, ZCCHC4, ZNF205, ZZZ3

Column: advancesADV2021006410-suppl2.xlsx-Table_S9-Unnamed_51
Caption: Click here for additional data file
Genes (130): AAK1, ALDH1A2, ANKRD55, ARHGAP15, ASPN, ATF7IP, ATP13A1, ATP6AP2, CCDC88A, CCN4, CLEC5A, CLPP, COL5A3, CREBZF, CRLF3, CSRP3, CUL7, CYP3A5, DDX24, DDX4, DPEP2, DPYS, EDC4, EHHADH, ELF3, EPHX2, ERP29, F2, FAM120A, FBXL8, FKBP15, G0S2, GLT8D1, GPR143, GRM7, GTPBP4, H2AZ2, HECW1, HOXD9, HSPB7, IFNAR1, IFT46, IMP4, KCNA5, KCNJ13, KIF5C, LAMA4, LCP2, LCT, LILRA1, MED7, MKI67, MLC1, MRM1, NCDN, NCF4, NCR3, NDST2, NRBF2, NUP160, NUSAP1, OMD, OSM, PAFAH1B1, PAPPA2, PCOLCE, PDE4A, PDGFRB, PEX12, PLAAT3, PLP2, PLVAP, POLE3, POLG, POMC, PPM1F, PRDM4, PRKCG, PRMT3, PSMC5, PTEN, PTGDR, PTGIR, PTP4A2, RASIP1, RPE65, RPL37A, RRP1, RYR3, S100A6, S100A9, SDS, SH2D3A, SH3BP2, SIPA1L3, SIRPG, SLC16A1, SLC24A1, SLC25A31, SMARCD1, SNTB2, SNX3, SOD1, SPAG8, SRBD1, SSR4, STIL, STX4, SUZ12, TAB1, TACR2, TADA2A, TGM2, TIE1, TM9SF1, TMED5, TMEM184B, TNKS2, TNNI1, TPM3, TRAF3IP3, TRIM29, TSPAN2, UBA3, UFD1, USF2, WSB2, XPC, ZBED2, ZNF22

Column: advancesADV2021006410-suppl2.xlsx-Table_S9-Unnamed_52
Caption: Click here for additional data file
Genes (128): ABCB1, AGPS, AHSP, ANGPTL4, AP1M2, BCL2L13, BIN2, BRPF1, C1orf174, CD244, CD84, CFP, CNOT8, CYP20A1, CYP7A1, DOK3, DYNC2I1, EBF2, EDA2R, EHHADH, ELOC, EPHX1, F2, F5, GIMAP4, GIT2, GNL2, GNPAT, GPSM3, HOXD10, HSBP1, HSPB6, IFNW1, ISCA1, KANK3, KCNJ10, KIT, KLK5, LHX1, LIF, LILRB3, LILRB4, LIM2, MAP3K6, MAP3K7, MAPK12, MARCO, MBTPS2, MEA1, MGAT4B, MNAT1, MYO15A, NDFIP1, NHP2, NOL10, NPTN, NSMAF, OAS1, OGN, OLFML2A, P2RX7, PARN, PCDHB11, PCDHGA11, PDE6D, PDGFRA, PFN2, PJA2, PMPCB, POLD2, POLR3E, POU3F3, PPP2R5C, PRKD2, PSME1, PTGDR, PTPN11, PTPN4, PTPRR, RAPGEF6, RARA, REV1, RRAS2, RRS1, SAMSN1, SCARF1, SCGN, SCN3A, SCRT1, SDC1, SH3BP2, SIRPG, SLAMF8, SLC11A1, SLN, SMARCE1, SOCS3, SP3, SPATA7, SPTA1, SS18, TAL1, TBX5, TCAP, TCF25, TCTN3, TGOLN2, THY1, TM9SF1, TNFRSF13B, TNNT3, TREM1, TRIM3, TRIM46, TRPM1, UBA2, UBAC1, UBE2E1, ULK4, UPF2, UQCR11, USP36, UTP6, VWF, WASHC4, ZNF282, ZNF750, ZZZ3

Column: advancesADV2021006410-suppl2.xlsx-Table_S9-Unnamed_53
Caption: Click here for additional data file
Genes (121): ABCC9, AGPS, AICDA, AMOTL2, ANKRD55, ANO2, ARHGAP15, ATG9A, ATP2C1, ATP6V0E1, BAG3, CHST5, CLEC3B, CNKSR1, CSDC2, CXCL12, CXCR2, DAO, DNAI2, DNASE2B, EIF3H, ENPEP, EPHX2, ESS2, F5, F9, FBXL4, G0S2, GGA2, GIPC1, GJB4, GMEB2, GTSE1, HOXD11, HRH4, HTR5A, HYAL2, IFT46, IMP4, KCNAB1, KIF5A, KLF1, KLHL9, L1CAM, LILRA2, LILRB5, LOX, LPL, LSR, LTA, MKI67, MLX, MRTFA, MSH3, MUC6, MYOM1, NAA15, NAGPA, NOL7, OAS2, OBSCN, P4HB, PABPC4, PAK2, PCDHGC3, PCID2, PCIF1, PDGFRB, PEX2, PHF7, PHKG1, PKD2L1, PKNOX2, PLAT, PLP2, PPIB, PPID, PRF1, PRPF19, PTGDR, PTPRA, PTPRC, PVALB, QRSL1, RBM39, RNASE2, RNF220, SASH3, SDS, SELE, SFXN1, SGCA, SIGLEC7, SLAMF8, SLC26A4, SMNDC1, SNAPC2, SNAPC4, SORCS3, SORL1, SPAG9, SRP9, STAP1, STX5, SYT5, TAL1, TATDN2, TG, TIMM10, TMEM41B, TNFRSF13B, TPM1, TRAF3IP3, TTN, UBASH3A, UFD1, USP14, USP15, VSIG4, ZBTB6, ZNF471

Column: advancesADV2021006410-suppl2.xlsx-Table_S9-Unnamed_54
Caption: Click here for additional data file
Genes (121): ACBD3, AGAP2, AIPL1, ANGPTL4, ARID5B, ARPP21, B3GNT3, BCL10, CCR2, CD163, CDC50B, CEP55, CLPB, CPA4, DCLRE1C, DIO1, DPPA4, EHMT2, ENOSF1, F13B, F2, F7, FBP2, FTO, GABARAP, GIT1, GPR85, GPR87, HAMP, HPGD, HSPB6, ICOS, ID2, IL12RB1, ITGB1BP1, KIAA1614, KIF17, KIF2C, KRT2, KRT6C, LAX1, LGALS3, LILRB4, LOXL1, MARCO, MBTPS1, MLLT11, MPL, MS4A5, MT3, MYH4, MYO16, NCOR1, NDFIP1, NEK2, NSFL1C, OCA2, PCDHGC3, PFN1, PGK1, PLN, PLXDC1, PODXL, PPP1CB, PPP2R1A, PRDM11, PRG4, PTGDR, PTGER1, PTPN4, PTPRCAP, RARS1, RBM10, RGS11, RGS16, RGS19, RHCE, S100A6, S1PR2, SDS, SFRP4, SGCG, SH2D1A, SH3GL1, SIGLEC9, SIPA1L3, SKIC3, SLC25A3, SLC30A10, SNTB2, SNX11, SNX5, SOX15, SPCS1, SSB, STAP1, SUPT6H, SURF2, TADA2A, TARS1, TEC, TG, THAP10, TMSB10, TMUB2, TNNC2, TPD52L2, TPM2, TRAF3, TREX1, UBE2Q1, UCP3, UFC1, USP36, USP5, VPS54, VWF, YIF1A, ZKSCAN3, ZNF219, ZZZ3

Column: advancesADV2021006410-suppl2.xlsx-Table_S9-Unnamed_55
Caption: Click here for additional data file
Genes (119): ADAMDEC1, ANGPTL7, ARHGAP15, ASPN, ATP6V1F, BMS1, C12orf43, CD163, CD84, CDC42EP2, CLEC1A, CLPP, COLQ, CRISP2, CSRP3, DIPK2B, DNAI2, DNASE2B, DPYS, EIF1B, EIF2B2, ESRP1, EXD3, F5, F9, FABP1, FCRL2, GABARAP, GCC1, HAUS3, HERC1, HSPA2, IL21R, INHA, ISYNA1, ITPR1, KDELR1, LAPTM4A, LECT2, LILRB2, LILRB4, LIMD2, LONP1, LSR, LUM, MAP3K13, MAP7D1, MBP, MCF2L2, MED25, MKI67, MPO, MRPL3, MRPL40, MRPS18B, MS4A4A, MYH8, MYOT, N4BP3, NAP1L2, NFKBIB, NSMAF, PAEP, PAPPA2, PDE3A, PGLYRP4, PHLDA2, PITPNA, PLXNB3, PNMA3, PPARG, PPID, PPP1CC, PPP1R3C, PRKACA, PRKAG1, PRPF40A, PTPN4, PTPRA, PURA, QRSL1, RAD17, RBM25, RIT2, RORA, RPL4, S100A10, S1PR2, SEC62, SH3GL2, SIGLEC8, SLC16A1, SLC24A2, SLC2A4, SLC49A3, SNX4, SPRR1B, SSBP1, STAP1, STXBP3, TBX5, TFEC, TMEM11, TMEM185B, TMEM9B, TMSB15A, TNFSF4, TOP2A, TPSAB1, TRMT61A, TSN, TSPYL1, TUG1, VPS54, VSIG4, YWHAE, ZNF471, ZNF81, ZWINT

Column: advancesADV2021006410-suppl2.xlsx-Table_S9-Unnamed_56
Caption: Click here for additional data file
Genes (120): ADCK2, AGPS, AKAP4, ANGPT4, ANKRD55, ATP6V0E1, ATP6V1F, BCL10, CALCOCO2, CCN4, CD180, CDC16, CNIH4, CRTAM, CUEDC2, CUL7, DDX27, DDX31, DPEP2, DYNLRB1, EDA2R, EHHADH, EPN3, F10, F7, F9, FGA, FKBP15, FST, GAR1, GGA3, GMPPA, GPR87, HPGDS, HRH4, IGFBP4, IGSF6, IRF4, KCNA2, LIN28A, LMAN2, LONP1, MAP1A, MAP2K1, MAPKAPK5, MITF, MMRN2, MNAT1, MOSPD3, MUL1, MYF5, MYOZ1, NCAM1, NEUROG1, NMT1, NOP53, OBSCN, OIP5, ORMDL2, PARK7, PAX3, PFN2, PIKFYVE, PLA2G2D, POLR2J, PPIH, PPP1CA, PPP2R5D, PRKG1, PRPF38B, PTEN, PTGER2, PTGIS, PTPRC, PZP, RBL2, RFX2, RNF103, RNF2, ROBO4, RPH3A, RPL10, RTN1, RTN3, S100A12, SETD5, SH3GL3, SLC35A2, SLC35A5, SLN, SMOX, SNTB2, SPC25, ST14, STAP1, STMN2, TARBP2, TBC1D13, TCAP, TCF21, TEC, TFB2M, TIMM50, TNNT3, TRDN, TREML2, TRIP4, TUBG1, UBE2D1, UBE2D2, VCAM1, VCL, VPREB3, VSIG4, WDFY3, WTAP, ZBTB39, ZNF205, ZNF674, ZXDB

Column: advancesADV2021006410-suppl2.xlsx-Table_S9-Unnamed_57
Caption: Click here for additional data file
Genes (114): ACAP2, ADAM12, ANP32B, AP1M2, ARL8B, ASXL2, ATP6V1D, ATP8B4, BTNL8, C7orf25, CBX3, CCDC90B, CD163, CDC14A, CDC50B, CDIPT, CHMP7, CLEC10A, CLEC5A, CLPP, COMMD9, COPS6, CTDSP1, EIF2B2, EIF2S2, ENPEP, ESRP1, F11, F13B, F9, FAM124B, FERMT1, FGB, GLRX2, GSTO1, HSP90B1, HSPB6, IQCC, ITGB3, ITSN2, KCNA4, KCNC1, KIF26B, LILRB1, LONRF3, LSM2, MARCO, MATN2, MBL2, MRPL20, MSH3, MYH11, MYOM1, N4BP1, NDUFA3, NOTCH4, OBSCN, PAXIP1, PDE3A, PDE4A, PGM1, PJA2, PPP1R13L, PPP6C, PRF1, PSMB4, PSMB7, PTGIR, PTN, PTPRCAP, PTX3, REM1, RFX1, RGS1, RGS13, RHOF, RHOT1, RPA1, RPL35A, RSRC2, SEMA6C, SH3BP2, SH3GL2, SLC5A7, SMG5, SMG7, SOX4, SPTB, SSBP1, STAB1, STOML2, TBC1D9B, TBX1, TFDP1, TGFA, TM2D3, TMEM115, TMEM39B, TNFSF18, TOP2B, TRAT1, TRPM1, TSPAN13, UBE2D3, UMPS, UPK3A, USP10, VCL, VDAC3, WDR47, ZDHHC6, ZNF212, ZNF638, ZNF768

Column: advancesADV2021006410-suppl2.xlsx-Table_S9-Unnamed_58
Caption: Click here for additional data file
Genes (111): ABCC9, ACBD3, APOBEC2, ARHGEF11, ARHGEF18, CCDC81, CD300C, CEP55, CIAO1, CLEC3B, CLEC5A, CNBP, COX5A, CPSF1, CPSF7, DERA, DOK3, DYRK1B, EDC4, EPHX2, EPN3, ERLIN1, F10, F13B, FABP1, FBP2, FBXO38, FGG, FKBP15, GGCT, GIMAP4, GPATCH2, HDAC7, IGSF6, IL17RA, KCNC3, KCNK1, KIF21B, KIF4A, KIRREL1, KRT19, LILRB1, LRRFIP1, MC4R, MDK, MFAP5, MKNK1, MME, MS4A5, MTMR2, MYCT1, NDUFA5, NDUFB4, NECAP2, NEK2, NGLY1, OMG, P2RY10, PDCD6IP, PDE3B, PDE6D, PRELP, PSMA3, PTP4A2, PTPN11, PTPRN, PURA, RAB3B, RAB5A, RARA, RBM19, RIC8A, RPN1, RPN2, S100B, SELP, SLC2A9, SLC35E1, SLC49A3, SLC6A1, SMC5, SNX4, SOX11, SPG21, ST7, STAM, TAOK2, TARBP2, TEK, TM9SF1, TMED1, TNNC2, TREM2, TRH, TTC27, UBASH3A, UBE2G1, UBE3B, UNC119B, VPREB3, WDR46, WDR6, WNT2, XDH, XPNPEP1, ZC3H3, ZFTRAF1, ZNF282, ZNF701, ZXDB, ZXDC

Column: advancesADV2021006410-suppl2.xlsx-Table_S9-Unnamed_59
Caption: Click here for additional data file
Genes (115): ADAMDEC1, AHNAK, AKAP13, ARC, ARHGAP17, ARL6IP4, ATP6V1F, BCAP31, BET1L, CAMK1G, CAND1, CCL4, CD300C, CDC50B, CHAF1B, CIAO1, COPZ1, CORIN, CPAP, CYFIP1, DAP3, DNAJC13, EIF3A, ELL, ETHE1, F11, F2, FABP1, FAM168B, FCRL2, FERMT1, FGA, FGL1, FIP1L1, FXYD7, FZD7, GTPBP4, HAUS3, HS3ST3B1, HTRA2, IL17RA, KANK3, KCND3, KCTD5, KIF5A, LAPTM4B, LDB3, LFNG, LILRB1, MAP7D3, MED20, MEFV, MEST, MMP8, MOGAT2, MS4A4A, MTO1, MYOT, NDEL1, NDST2, NDUFAF1, NEFM, NFKBIB, NPLOC4, OXT, PDE4B, PRG4, PRKN, PRL, PSMB2, RAB25, RAB35, RAD21, RAPSN, RARRES1, RARS1, RBL2, RELA, RGS4, RNASE2, RPN2, RPS19, SCARF1, SDS, SHCBP1, SIRPG, SLC24A1, SLC26A4, SLC6A4, SNAP25, SNTG2, SPAST, TAOK2, TAS2R14, TEK, TEX261, THRAP3, TIAL1, TNNI1, TNXB, TP63, TPD52L2, TRAF3IP3, UBB, VPREB3, WASL, WDR12, WTAP, XCL1, ZC3H15, ZFPL1, ZFTA, ZNF133, ZNF264, ZNF37A

Column: advancesADV2021006410-suppl2.xlsx-Table_S9-Unnamed_60
Caption: Click here for additional data file
Genes (113): ABI1, AGAP2, AGPS, ANGPTL7, ARHGEF11, ARTN, B4GALT2, BTBD8, CCDC81, CCL8, CFAP298, CISD1, CLEC5A, CLIP1, CSPP1, CTR9, EIF3G, ESYT1, F13B, F5, FBXL5, FBXW4, FCN2, FGB, FTO, FXR1, GAS2, GFI1B, GIMAP6, GMNN, GTF3C5, HMGXB4, HPGDS, HYAL2, IQSEC2, KBTBD2, KCNIP2, KCNJ1, KIF17, KIF5C, KLHL9, LHX1, LILRA1, LILRB4, LONP1, LRRC15, LY86, MEP1B, MFAP4, MPZL1, MX1, NBAS, NDST2, NEFH, NKG7, NRBP1, P2RY4, PLEKHM2, PLP1, PMP2, PPID, PPM1F, PSMC4, PVRIG, PYY, QRSL1, RALY, RANBP1, RARRES2, RBM38, RBMS1, RCN2, RFX1, RGS5, RIC3, RNF113A, S100A14, S100A6, SAE1, SDK2, SDS, SFXN3, SHBG, SLAMF1, SLC18A2, SLC2A9, SLC66A1, SLCO1C1, SNCG, SNTG2, STAM2, TAGLN, TCTN2, TEDC2, THAP10, THUMPD1, TIE1, TMEM115, TNFRSF21, TNKS2, TNNT3, TRDN, UBE2D1, UBE2D4, UMPS, VIM, ZDHHC18, ZDHHC3, ZMYND11, ZNF214, ZNF354A, ZNF358, ZNF771

Column: advancesADV2021006410-suppl2.xlsx-Table_S9-Unnamed_61
Caption: Click here for additional data file
Genes (110): ABCF2, ABI1, ADAM19, AGGF1, ANKMY1, ARHGAP15, ARHGEF11, ARPC4, ATF7IP, BLTP1, BRIP1, BUB3, C1orf116, CALCOCO2, CCDC90B, CLCA2, CLDN5, CLEC4E, CORO1B, CUX2, DDN, DDX4, DEPDC5, DNAH17, DPY19L4, EMILIN1, EML3, F9, FABP1, FGA, FGG, FKBP15, FYCO1, GATM, GNL2, GSTO1, H4C3, HAUS5, HNF1B, HNRNPR, HPS4, IGSF6, IPCEF1, KCNJ13, KIF17, KPNA5, LAX1, LILRB3, LILRB4, LZTS1, MAP3K9, MBTPS1, METTL3, MGP, MPZL1, MRPS17, MX2, NCKAP1, NEK4, NELL1, NMT1, NUSAP1, PABPC4, PAX1, PLSCR1, POU1F1, PPP1CA, PSMD13, PTH1R, RAB25, RAMP3, RBM3, RFX2, RGS4, RIOX1, RNF103, RPN2, S100A10, SAMSN1, SBF1, SEMA6C, SH3GLB1, SLC1A7, SLC6A13, SMAD6, SNTB2, SOD1, SPAG16, ST7, SYP, TAOK2, TCF25, TFCP2L1, THRA, TIMCC, TJP1, TNFRSF12A, TOMM7, TRADD, TRAPPC2L, TRPM3, TTN, UBXN2B, USP4, UXT, VPREB1, WDR74, ZNF32, ZNF471, ZZZ3

Column: advancesADV2021006410-suppl2.xlsx-Table_S9-Unnamed_62
Caption: Click here for additional data file
Genes (107): ACBD3, ACTR1A, ATP6V1H, BAG3, BAHCC1, BEST1, C6orf120, CACNA1H, CALCOCO2, CCDC102B, CCL1, CCL2, CLDN5, CLEC1B, CLSTN2, COPB2, CTNNA3, DEK, DPM2, EI24, EMILIN1, F13B, FBXL8, FCN2, FGB, FGL1, GANAB, GC, GJB4, GLRX5, HRH4, HS3ST2, KRT19, LBX1, LILRA2, LPL, MANF, MEIS2, MFN1, MMP2, MOGAT2, MS4A4A, MTDH, MTHFD2, MYO5A, NCOA4, NEFL, NPY5R, PABPC4, PAX3, PDE4A, PKP4, PLCH2, PPEF2, PRF1, PROS1, PTCH2, PTPN11, PTPN4, QRSL1, RBM25, RGS1, RGS11, RHOD, RING1, RIPK1, S100A12, S100A14, SCAMP2, SEMA6C, SEZ6L, SGCA, SIGLEC7, SLTM, SMG5, SMPD2, SNUPN, SSBP1, SSR2, TAC1, TACR2, TBCC, TFPI, TLR7, TMEM222, TPM3, TREM2, TRMT112, TUT1, UBE2O, UBE2Z, UCP3, UTP6, VENTX, VSIG4, WDR6, XCL1, XPO1, YAP1, YIF1A, ZBED2, ZC3HAV1, ZFP37, ZMPSTE24, ZMYM1, ZMYM4, ZNF638

Column: advancesADV2021006410-suppl2.xlsx-Table_S9-Unnamed_63
Caption: Click here for additional data file
Genes (104): ACBD3, ACTR2, AHNAK, AHSP, AICDA, APOBEC2, ARID5B, ATP2C1, ATP6V1D, B3GALT5, C1orf116, CCL4, CD84, CD93, CDIPT, CDK2AP1, CEPT1, CIRSR, CNIH4, COMMD9, COPS8, COPZ1, CSRP3, CUTA, CXCL12, DEK, DIRAS3, DNAJA2, EIF2S2, ELMO3, FABP1, FBXW4, FGA, FGG, GAS2, GHR, GLTP, HIGD2A, HRH4, IARS2, IMP4, ITGA8, KIAA0040, KIF3B, KLRG1, KRT33B, MGP, MN1, MRPL9, MT3, MYL11, NDST2, NELL2, NOC3L, NOL7, NTRK3, OBSCN, PCYOX1L, PDE6D, PGLYRP4, PGR, PHLDB1, PLXDC1, POLR3K, PPM1F, PRB4, PRPF18, PSMA1, PTGES2, PTPN7, RAB27A, RAB3A, RGS11, RIOK3, RPL4, S100A6, SCAMP2, SEC24A, SEC62, SEMA6B, SH3BP2, SIGLEC9, SIRPG, SMG5, SNAPC4, SPATS2, ST13, STX18, STX4, SULT4A1, SVEP1, TAF1B, TAL1, TCOF1, TGFB2, TMEM70, TPD52L2, UFD1, UNC50, VSIG4, WAS, YJU2B, ZFYVE9, ZNF711

Column: advancesADV2021006410-suppl2.xlsx-Table_S9-Unnamed_64
Caption: Click here for additional data file
Genes (104): A4GALT, ADAMDEC1, ANKRD55, ARL8B, ARPC4, ARPP21, ATP6V1H, B3GNT4, B4GALT3, BAIAP2, BANF1, BCAP31, CCDC88A, CCL7, CCNB2, CDC16, CDKN2AIP, CGGBP1, CLEC4M, CORIN, CRLF1, DCLRE1B, DCLRE1C, DENR, DTL, DYNLRB1, FAM111A, FBXO40, FEZ2, FGA, FGB, FGFBP1, FGL1, GALNT14, GATM, GGA1, GGPS1, GLDC, GPR143, H2BC17, HAND2, HSP90B1, HTATIP2, ICOS, INVS, KEAP1, KRT83, KSR1, LDB3, LST1, MITF, MLXIP, MYLK, NAP1L2, NCAPH, NCOA4, NEU3, NOVA1, OTC, PCSK1N, PILRA, PODNL1, PSG11, PSMA3, PTPN9, QRSL1, RBM15, RGR, RIPOR1, RPL5, S100A10, SERPINB10, SFRP4, SGK1, SIM1, SIRT3, SLAMF1, SLC11A1, SLC26A4, SLC66A1, SLCO5A1, SPIN1, SSR1, STAB1, TAF10, TCAP, TFEC, TG, TGM2, TMEM147, TMEM161A, TNS4, TOE1, TPI1, TSPAN7, UFC1, USP1, USP10, VN1R1, YWHAE, ZBED2, ZNF14, ZNF394, ZNF548

Column: advancesADV2021006410-suppl2.xlsx-Table_S9-Unnamed_65
Caption: Click here for additional data file
Genes (102): ALG13, ANKS1A, ANP32A, ATP6AP2, ATXN2, BCL10, CBX6, CCL8, CCN4, CIAO3, CLEC4E, COMMD4, DHRS3, DYNLT1, EIF2B2, ELMO3, ERP29, FANCI, FCRL2, FGB, FGG, FXR2, G6PC1, GC, GPRC5D, GRB14, HSPB6, HSPH1, IQSEC2, KBTBD4, KCNK13, KDELR1, KRT84, LSM1, MBOAT7, MBTPS1, MED16, METTL9, MMP7, MMRN2, MTMR6, MUL1, MYL12A, MYOM1, MYOZ2, NAP1L3, NCAM1, NCKAP1, NEK4, NPPC, NR5A2, NUDT9, NUP214, OAS1, OGFR, ORMDL2, PAX5, PCGF3, PDCD6IP, PDZD7, PEX2, PHLDB1, PIKFYVE, PPID, PSMB2, PTTG1, PYHIN1, RAD23A, RALY, RHOF, ROS1, RPL8, RUVBL1, SCAMP1, SCG3, SERPINI2, SH2D3A, SLC14A1, SLC1A4, SLC1A7, SLC5A7, SNX3, SNX5, SPG7, SSR4, SVEP1, TMEM126B, TMEM33, TNNC2, TPM3, TRPC3, TUBGCP5, UBQLN2, UCP2, UFD1, USP10, VPS54, VTI1B, ZAP70, ZFPL1, ZMPSTE24, ZNF43

Column: advancesADV2021006410-suppl2.xlsx-Table_S9-Unnamed_66
Caption: Click here for additional data file
Genes (102): ACAP2, ADAMTS2, AP1M2, ARHGAP15, BAG2, BAG3, BAIAP2, BCKDK, BICC1, BZW2, CBLL1, CCL17, CIC, CLDN11, CLEC3B, CLP1, CLPP, COL5A3, COMMD9, COPS8, CRISP2, CYFIP1, DDN, FAM124B, FBP2, FGG, FGL1, G6PC1, GAR1, GC, GHR, GYS2, HES2, HIPK1, HJURP, HSP90B1, HUNK, INTS11, LECT2, LYVE1, MINPP1, MTMR2, MYL6B, MYOF, MYOM1, MYOZ1, NCAM1, NCOA4, NDUFA3, NPTX1, NSUN5, OAS2, PES1, PIKFYVE, PPP1CA, PRG2, PSMC4, RAG2, RAMP3, RBL1, RNGTT, RPL13, S100A6, S100PBP, S1PR2, SDF2, SEMA6B, SERINC3, SERPINA4, SHISA6, SLAMF8, SLC38A7, SLC39A1, SMC6, SNUPN, SOCS3, SOX10, SPARC, SSNA1, SSR4, SURF1, TAF15, TBCC, TCTN2, TFEC, TGOLN2, TLR7, TM2D1, TMED10, TMEM33, TMEM9B, TNS4, TUFM, VCAM1, VWF, ZFYVE9, ZKSCAN3, ZMYM4, ZNF195, ZNF208, ZNF747, ZNF79

Column: advancesADV2021006410-suppl2.xlsx-Table_S9-Unnamed_67
Caption: Click here for additional data file
Genes (95): ABRAXAS2, ADAMDEC1, ANAPC5, AP3B2, ATXN7L1, BAG2, BAG3, BCAP31, BCL10, CCL18, COXFA4, CUL5, EMILIN1, EXOC5, FCRL2, FERRY3, FGL1, FKBP15, FXR1, G6PC1, GC, GCGR, GLRX3, GRB14, HABP2, HSPB7, IFT27, IFT56, KDELR1, KSR1, LPO, MATN4, MCM10, MPIG6B, MRPL20, MTHFSD, MYCT1, MYL12B, MYOT, NOP53, OCA2, OGFOD1, OMG, ORAI2, OXTR, PABPC4, PADI4, PCGF3, PLIN1, PODXL2, POFUT1, POGK, POPDC2, PRDX3, PRDX6, PRF1, PRKG2, PSMD13, RAPSN, RGS6, RPA1, RPL23, RPS3, SEMA3E, SF3B2, SGCD, SPG21, SPIN1, SS18, SSH3, STAT1, SYT5, TAGLN, TCOF1, TFEC, TLR8, TPD52L2, TRAPPC9, TRMT2B, TSPAN1, TTF2, UFD1, USP22, USP8, VCL, VPS53, WAS, WDR11, WDR46, WNT7B, ZC3HAV1, ZNF142, ZNF223, ZNF282, ZNF358

Column: advancesADV2021006410-suppl2.xlsx-Table_S9-Unnamed_68
Caption: Click here for additional data file
Genes (97): ACTL6B, ADAMDEC1, ANKRD34C, APBA3, ARHGEF15, ARHGEF5, ARPC1A, ASAP2, ATXN2L, BAG3, CBX6, CCDC88A, CCL19, CHD9, COMMD9, CTNNA3, DDX21, DLGAP5, DNPEP, DUSP12, EBAG9, ERP29, FIRRM, GAS2, GC, GCGR, GCH1, GFPT2, GSTA1, HAMP, HAND2, LILRB4, LRRC42, LRRC59, LYPLA1, MAGEB4, MAP4K5, MINPP1, MPZL2, MS4A4A, MTG1, MYOZ1, NAE1, NCAPH, NDST2, NDUFA5, NPPB, NR2F1, OSBPL9, P2RY13, PAEP, PALM, PAX8, PCDH9, PGLS, PIKFYVE, PNOC, PSMA3, PTPN4, PYY, RBP3, RNF14, RPS6, RRM1, RSL24D1, RTN4, SCARF1, SERINC3, SERPIND1, SNTB2, SNX19, SPARCL1, STAM2, STAU1, STIP1, SYNPO2L, TAP1, TBXT, TDRD7, THAP11, THAP7, TMEM40, TNFSF18, TRIM46, TRPM3, TTC27, TUBA1A, UBA3, UBASH3A, UBE2D1, UBTF, VCP, VDAC3, ZAP70, ZNF264, ZNF701, ZNF747

Column: advancesADV2021006410-suppl2.xlsx-Table_S9-Unnamed_69
Caption: Click here for additional data file
Genes (95): ABCC9, ACOT9, BAG2, CACNA1G, CBY1, CCDC121, CCL22, CENPN, CEP63, COX7A2L, CRISPLD2, CTR9, DYNLL1, DYRK1B, ENDOU, FAM193B, FBXL5, FBXO11, FUBP3, GATM, GCGR, GCH1, GCKR, GLRX2, GPN1, GPR68, GUF1, GYS2, HAMP, HAND2, HGD, HMGA2, HYAL2, IGSF6, IPPK, KANK3, KHDRBS2, LMOD1, LRRC17, MANF, MAP3K7, MCF2, MELK, MMRN1, MOGAT2, MORF4L2, MRPL12, MYL11, MYOF, NDRG1, NDRG3, NEFM, NXPH3, OBSCN, OS9, OTULINL, OXTR, PAX3, PAX6, PCP4, PIAS1, PLAA, PNLIPRP1, PSMB2, PTPN7, PTPRS, RNF113A, RNF7, RPS19, RRM2, SCRN1, SLAMF8, SLC25A24, SSR1, SSX1, ST8SIA4, STK25, TBC1D2, TCN1, TERT, TGM2, TIPRL, TMEM115, TREM1, U2AF2, UBE2D4, UQCR11, USP4, UTP6, WDR12, XPNPEP1, YKT6, ZAP70, ZNF446, ZNF639

Column: advancesADV2021006410-suppl2.xlsx-Table_S9-Unnamed_70
Caption: Click here for additional data file
Genes (92): ACTL7A, APOBEC3F, ASB4, BEST1, BUB3, C5orf15, CARD14, CCL23, CD101, CD93, COX7A2L, CXCL2, DDX21, DEPDC5, DNASE2B, DOK4, DYSF, EMILIN1, ENOX1, FST, GC, GCH1, GCKR, GIMAP6, GINS1, HABP2, HAMP, HHEX, HSPB7, HYAL2, INA, KIF15, KIF17, LAMB4, LAPTM4A, LAS1L, LEFTY2, LILRB5, LZTR1, MAP3K7, MARCO, MBTPS1, MS4A4A, MYL9, NEFH, NUP62, OSBPL11, PAPPA, PCOLCE, PDE3A, PDE9A, PDHX, PIGG, POU4F2, PRX, PSMC4, PTPN18, PTPN9, RCVRN, REV1, RIN2, RNF41, RNF8, RRM2, SCRG1, SDS, SEC24C, SEMA6B, SLAMF1, SLC4A5, SMCP, SOS1, SPG21, TACR3, TBX4, THY1, TIAL1, TLR1, TMED10, TMEM184B, TRAF3IP3, TRDN, TREM2, TXLNA, TXN2, YIF1B, ZBTB1, ZMPSTE24, ZNF142, ZNF37A, ZNF548, ZNF768

Column: advancesADV2021006410-suppl2.xlsx-Table_S9-Unnamed_71
Caption: Click here for additional data file
Genes (90): ABTB2, ADAMDEC1, ALG9, ARHGEF5, ASPHD1, ATF6, ATP6V1H, ATP8B4, AURKA, CCL17, CCL24, CDC123, CHD1L, CLINT1, COLQ, COPS6, COQ2, DCLRE1A, DCLRE1C, DNAI2, DNASE2B, DOC2B, ELOVL1, EMILIN1, FAM120A, FBXO40, FGD6, GCKR, GHR, GSTA1, HDAC5, HLF, HTATIP2, KCTD5, LILRB4, LRIG2, MAP7D3, MRPS11, MS4A4A, N4BP1, NELL1, NRXN1, OLAH, PABPC4, PAX2, PDE3B, PDGFRA, PEG3, PEX2, PHLDB1, POSTN, PRKCB, PSMD4, PTP4A2, QKI, RANBP9, RBM4B, RHO, RHOT1, RNASEH1, SDS, SEC62, SERPIND1, SHISA6, SLC24A1, SOD1, SPC25, ST6GALNAC2, ST8SIA2, TCF21, TEX10, TF, TFG, TMEM11, TMEM147, TMEM184B, TPM1, TRPM1, TYR, UBA2, UBAC1, UBE3A, VSIG4, WAS, WDR43, WDR46, ZNF214, ZNF500, ZNF611, ZNF821

Column: advancesADV2021006410-suppl2.xlsx-Table_S9-Unnamed_72
Caption: Click here for additional data file
Genes (89): ANKFY1, ANKRD55, ATG5, CLDN6, CLEC3B, COL14A1, COMMD9, CUEDC2, CXCL2, DHX16, DNAJC13, DPY19L4, EFR3A, EIF2B2, EIF3I, ELMO1, FBXL8, FCRL2, FKBPL, GANAB, GIPC1, GLDC, GLIPR1, GLRX2, GPR65, GPR68, GTF3C5, GYS2, H3C4, HAL, HGD, HPD, HSPA12A, IRF2BP1, KNTC1, LILRB4, LST1, MAML1, MAP4K5, MOBP, MPHOSPH10, MRM1, MTMR3, MYOZ1, MYOZ2, MYOZ3, N4BP3, NEFL, OBSCN, OGFR, PCOLCE, PDE4B, PDGFRB, PPP1R13L, PSMD7, PTH1R, RAD50, RBL1, RBX1, RGS6, RORB, RPRD2, SEMA6C, SERPINI1, SLAMF1, SLC30A5, SMNDC1, SP3, SRBD1, ST7, TACR3, TASL, THRAP3, TMEM115, TMEM127, TMEM70, TMPO, TMPRSS4, TNNT3, TPM2, TREM2, TRPC4AP, TYRP1, VTI1B, WTAP, YAP1, ZKSCAN3, ZNF415, ZNF500

Column: advancesADV2021006410-suppl2.xlsx-Table_S9-Unnamed_73
Caption: Click here for additional data file
Genes (86): ARL8B, ARPP21, BEX1, BTAF1, BTBD1, CAPN11, CASZ1, CLDN1, CNPY2, DCHS1, DHX57, ELP1, ERAL1, ESYT1, EXOC1, FBXL4, FKBP15, GINS3, GPR65, GRB14, GSTA1, HABP2, HHEX, HPN, INTS15, IQSEC3, IRF2BP1, LBX1, LMTK1, LYVE1, LZTR1, MAPKAP1, MBTPS1, MKRN2, MTMR14, MTMR2, MUC7, NCOA4, NDUFAF1, NELL2, NFATC2IP, NHP2, NUP214, NXPH3, PADI2, PDE4D, PDGFB, PILRA, PKP3, PPIP5K2, PRKCG, PRPH2, PSMD13, PSMF1, RAB25, RANBP9, RIC3, RNF6, SCN1A, SEC14L5, SERPIND1, SERPINF1, SLC1A2, SNAP91, SNUPN, SPTLC1, SRP9, STAB1, TCF3, TFEC, TFG, TGOLN2, TMEM70, TMEM9B, TNFSF4, TNNT3, TP73, TRIM46, TROAP, TSGA10, UBA7, VAMP3, VCL, VSIG4, ZBTB16, ZNF37A

Column: advancesADV2021006410-suppl2.xlsx-Table_S9-Unnamed_74
Caption: Click here for additional data file
Genes (85): APOBEC2, ARHGEF12, BAG3, BCL10, CCL18, CDK10, CDK2AP1, CDT1, CENPO, CFH, CHMP2A, CHMP7, CLEC4A, CLEC5A, COLQ, COPS6, CORIN, CYTH4, DIRAS3, DMTF1, DOK2, EID1, ERAL1, FKBP15, GTPBP4, GYS2, HAL, HPD, HPX, HSP90B1, KCNK12, KDM3A, KLK8, KLRG1, LONRF3, MKNK1, MRPL3, MTMR2, MYF6, MYOZ1, NCOA4, NID2, NOP10, NPPC, OBSCN, PCID2, PDGFRB, PDK4, PLN, PRDX4, PTPN4, PTPRN, PWP1, RETN, RRM1, SCRG1, SELP, SLC25A46, SLC30A5, SLC35B1, SLC6A12, SMAGP, SMC4, SMC6, SNPH, SPG21, SPIN1, STAB1, STX16, STX18, SURF2, TAOK2, TDRD7, TESK1, TMEM223, TMEM33, TNFSF18, TTLL4, TUB, TUBA1B, VCAM1, VIM, WARS1, ZNF174, ZNF221

Column: advancesADV2021006410-suppl2.xlsx-Table_S9-Unnamed_75
Caption: Click here for additional data file
Genes (85): ABCB1, ADAM12, ALX1, ARHGAP15, ARID5B, ATP6V0E1, ATXN10, B3GALT2, B4GALT3, BAIAP2, BCAS2, BCL2L11, BCL2L13, CCL23, CDC37, CDCA3, COL14A1, DNAJC13, DYRK1B, EI24, FKBP15, FNDC3A, FRS2, GDF5, GPR65, H2BC17, HABP2, HGFAC, HPN, HRG, IL32, KCNK13, LDB3, LILRB4, LPAR3, METTL9, MRM1, MS4A4A, MTHFD2, MUL1, MYOC, NDST2, NPTN, NPTX1, NSFL1C, OSBPL11, PARK7, PLP1, POPDC2, PPP1R3C, PREB, PREPL, PSTPIP1, PTBP2, PTP4A2, PTPN7, PTPRR, RAB35, RCL1, RIN2, RPGRIP1, RRM2, S100A14, SERPIND1, SGSM3, SIGLEC1, SLC12A3, SLC25A12, SLC49A3, SPAG16, STMN2, SULF1, TGM3, THOP1, TLK1, TMEM123, TNFSF18, TOR1B, TSHR, TSPAN13, USP48, VPS4A, WDR11, YAP1, ZNF214
